Paper: PMC12879335
Source: Rummagene, which extracts columns of genes from supplementary tables. Genes are given as human symbols even where the study used another organism, and not in the table's order.

Column: 13287_2025_Article_4872.nxml-Table_2-Gene
Genes (5): CLU, GAPDH, LGR5, MUC2, OLFM4

Column: 13287_2025_4872_MOESM2_ESM.xlsx-S1_Inflammatory_Genelist-Supplementary_Table_1_Curated_Inflammatory_Genelist
Genes (462): ABCA1, ABI1, ACVR1B, ACVR2A, ADGRE1, ADM, ADORA2B, ADRM1, AGER, AHR, ALOX12, ALOX15, ALOX5, APLNR, AQP9, AREG, ARG1, ATF2, ATP2A2, ATP2B1, ATP2C1, AXL, BCL2L1, BCL6, BDKRB1, BEST1, BIRC2, BST2, BTG2, C1QA, C1QB, C1R, C1S, C2, C3, C3AR1, C4A, C5, C5AR1, C6, C7, C8A, C8B, C9, CALCRL, CCL1, CCL11, CCL13, CCL14, CCL15, CCL16, CCL17, CCL18, CCL19, CCL2, CCL20, CCL21, CCL22, CCL23, CCL24, CCL25, CCL26, CCL27, CCL28, CCL3, CCL3L1, CCL3L3, CCL4, CCL4L1, CCL4L2, CCL5, CCL7, CCL8, CCR1, CCR2, CCR3, CCR4, CCR7, CCRL2, CD14, CD163, CD4, CD40, CD40LG, CD48, CD55, CD69, CD70, CD82, CD86, CDC42, CDKN1A, CEBPB, CFB, CFD, CFL1, CHST2, CLEC5A, CMKLR1, CREB1, CRP, CSF1, CSF2, CSF3, CSF3R, CX3CL1, CXCL1, CXCL10, CXCL11, CXCL12, CXCL13, CXCL14, CXCL16, CXCL17, CXCL2, CXCL3, CXCL5, CXCL6, CXCL8, CXCL9, CXCR1, CXCR2, CXCR4, CXCR6, CYBB, CYSLTR1, CYSLTR2, DAXX, DCBLD2, DDIT3, DEFA1, EBI3, EDN1, EIF2AK2, ELK1, EMP3, EREG, F3, FASLG, FFAR2, FLT1, FOS, FPR1, FXYD2, FZD5, GABBR1, GCH1, GNA15, GNAI3, GNAQ, GNAS, GNB1, GNGT1, GP1BA, GPC3, GPR132, GPR183, GRB2, HAS2, HBEGF, HDAC4, HIF1A, HLA-DRA, HLA-DRB1, HMGB1, HMGB2, HMGN1, HPN, HRAS, HRH1, HSH2D, HSPB1, HSPB2, ICAM1, ICAM4, ICOSLG, IFI44, IFIT1, IFIT2, IFIT3, IFITM1, IFNA1, IFNA10, IFNA13, IFNA14, IFNA16, IFNA17, IFNA2, IFNA21, IFNA4, IFNA5, IFNA6, IFNA7, IFNA8, IFNAR1, IFNB1, IFNG, IFNGR2, IFNK, IFNL1, IFNL2, IFNL3, IFNW1, IL10, IL10RA, IL10RB, IL11, IL12A, IL12B, IL13, IL15, IL15RA, IL16, IL17A, IL17B, IL17C, IL17D, IL17F, IL18, IL18R1, IL18RAP, IL19, IL1A, IL1B, IL1R1, IL1RAP, IL1RN, IL2, IL20, IL21, IL22, IL22RA2, IL23A, IL23R, IL24, IL25, IL26, IL27, IL2RB, IL3, IL31, IL32, IL33, IL34, IL36A, IL36B, IL36G, IL36RN, IL37, IL38, IL4, IL4R, IL5, IL6, IL6R, IL7, IL7R, IL9, INHBA, IRAK2, IRF1, IRF3, IRF5, IRF7, ITGA5, ITGB2, ITGB3, ITGB8, JUN, KCNA3, KCNJ2, KCNMB2, KEAP1, KIF1B, KLF6, KNG1, LAMP3, LCK, LCP2, LDLR, LIF, LIMK1, LPAR1, LTA, LTB, LTB4R, LTB4R2, LY6E, LY96, LYN, MAFF, MAFG, MAFK, MAP2K1, MAP2K4, MAP2K6, MAP3K1, MAP3K5, MAP3K7, MAP3K9, MAPK1, MAPK14, MAPK3, MAPK8, MAPKAPK2, MAPKAPK5, MARCO, MASP1, MASP2, MAX, MBL2, MEF2A, MEF2C, MEF2D, MEFV, MEP1A, MET, MKNK1, MMP14, MMP3, MMP9, MRC1, MSR1, MX1, MX2, MXD1, MYC, MYD88, MYL2, NAMPT, NDP, NFATC3, NFE2L2, NFKB1, NFKBIA, NLRP3, NMI, NMUR1, NOD1, NOD2, NOS2, NOX1, NPFFR2, NR3C1, OAS2, OASL, OLR1, OPRK1, OSM, OSMR, OXER1, P2RX4, P2RX7, P2RY2, PCDH7, PDE4B, PDGFA, PDPN, PIK3C2G, PIK3R5, PLA2G4A, PLAUR, PLCB1, PPP1R12B, PRKCA, PRKCB, PROK2, PSEN1, PTAFR, PTGDR2, PTGER1, PTGER2, PTGER3, PTGER4, PTGFR, PTGIR, PTGS1, PTGS2, PTK2, PTPRE, PVR, RAC1, RAF1, RAPGEF2, RASGRP1, RELA, RELB, RGS1, RGS16, RHOA, RHOG, RIPK1, RIPK2, RNF144B, ROCK2, ROS1, RPS6KA5, RTP4, SCARF1, SCN1B, SELE, SELENOS, SELL, SEMA4D, SERPINE1, SGMS2, SHC1, SLAMF1, SLC11A2, SLC1A2, SLC28A2, SLC31A1, SLC31A2, SLC4A4, SLC7A1, SLC7A2, SMAD7, SPHK1, SRI, STAB1, STAT1, STAT2, STAT3, TACR1, TACR3, TAPBP, TBXA2R, TCF4, TGFB1, TGFB2, TGFB3, TGFBR1, TIMP1, TLR1, TLR2, TLR3, TLR4, TLR5, TLR6, TLR7, TLR8, TLR9, TNF, TNFAIP3, TNFAIP6, TNFRSF1B, TNFRSF9, TNFSF10, TNFSF14, TNFSF15, TNFSF9, TOLLIP, TPBG, TRADD, TRAF2, TREM2, TSLP, TWIST2, TYROBP, VIP, XCL1, XCL2

Column: 13287_2025_4872_MOESM2_ESM.xlsx-S2_DEGs_IBD_SPARC-Unnamed_9
Genes (38): AQP9, CCL18, CCL26, CLEC5A, CSF3, CXCL1, CXCL10, CXCL11, CXCL13, CXCL17, CXCL2, CXCL3, CXCL5, CXCL6, CXCL8, CXCL9, CXCR1, CXCR2, FFAR2, FPR1, IFNG, IL17A, IL1A, IL1B, IL1RN, IL6, INHBA, MMP3, NOS2, OSM, PDPN, PROK2, PTGS2, SELE, SERPINE1, TIMP1, TNFRSF9, TNFSF9

Column: 13287_2025_4872_MOESM2_ESM.xlsx-S2_DEGs_IBD_SPARC-Unnamed_18
Genes (29): AQP9, CLEC5A, CSF3, CSF3R, CXCL1, CXCL10, CXCL11, CXCL13, CXCL17, CXCL5, CXCL6, CXCL8, CXCL9, CXCR1, CXCR2, FPR1, IL11, IL17A, IL1A, IL1B, IL24, IL6, INHBA, MMP3, OSM, PDPN, PROK2, SELE, SERPINE1

Column: 13287_2025_4872_MOESM2_ESM.xlsx-S3_Cluster_Markers-Unnamed_1
Genes (90): ABCG2, AFG3L2, AKAP19, AMD1, APPL2, AQP7, AQP8, ARMC10, ATXN10, BDKRB1, BID, BTNL8, C11orf86, C1QTNF12, CBS, CDA, CDKN2B, CEACAM7, CELA3B, CENPN, CHLSN, CIDEC, COPB2, ECHDC2, ELAVL1, EPHX1, FAM32A, FASTKD4, FBXL15, FUNDC2, FXYD1, GABARAP, GDPD2, GORASP2, GPS1, HPGD, HSD3B2, IFIT1, KXD1, LIPC, LLPH, MAEA, MALL, MEA1, MPDU1, MRPS30, MS4A12, MVB12A, NIT2, NLN, OASL, PBDC1, PDCL3, PDZK1, PEF1, PLAAT2, PNMA1, PPP1R14A, PRPF38A, PRPF40A, PYM1, RAB6B, RBCK1, RELL1, RFXANK, RPP25L, RRP7A, SELENOP, SF1, SHARPIN, SHD, SLC26A3, SLC30A10, SLC51A, SLC51B, SMARCE1, SPAG16, SULT1A2, TEX11, TMEM11, TMIGD1, TMUB1, TRPM6, TYMS, USP2, VKORC1, VMA22, VPS51, WASF2, ZBED11

Column: 13287_2025_4872_MOESM2_ESM.xlsx-S3_Cluster_Markers-Unnamed_2
Genes (57): ARHGEF39, AURKB, BIRC5, BUB1, CCNA2, CCNB1, CCNB2, CDC20, CDC25C, CDCA2, CDCA3, CDK1, CDKN3, CENPA, CENPE, CENPF, CENPM, CEP55, DEPDC1, DLGAP5, GINS2, GPSM2, GTSE1, HJURP, HMMR, KIF14, KIF20A, KIF23, KIF2C, KNSTRN, KPNA2, KRT81, MAD2L1, MXD3, NDC80, NEK2, NUDT1, NUF2, NUSAP1, PBK, PIF1, PIMREG, PLK1, PRR11, PSRC1, PTTG1, RACGAP1, RUMY4, SGO2, SRGAP2, TIPE1, TK1, TOP2A, TROAP, TSLIG1, TTK, UBE2C

Column: 13287_2025_4872_MOESM2_ESM.xlsx-S3_Cluster_Markers-Unnamed_3
Genes (8): C2, COQ8A, DHRS4, EIF2D, HBA2, NOB1, PITX2, UGT2A3

Column: 13287_2025_4872_MOESM2_ESM.xlsx-S3_Cluster_Markers-Unnamed_4
Genes (100): ADAMDEC1, ADM, AFMID, ARG2, ATF3, AURKA, AURKB, B3GNT7, BIRC5, BTG2, BUB1, C3, CBX4, CCN2, CCNA2, CCNB1, CCNB2, CDC20, CDCA3, CDCA8, CDK1, CDKN3, CENPA, CENPF, CENPW, CKAP2, CXCL2, CXCL3, CXCL8, DDIT4, DEPP1, DLGAP5, DTYMK, DUSP2, EDN1, EGR1, EGR2, EGR3, EREG, FMOD, FN1, FOSB, GDF15, GPSM2, GRHL2, HBEGF, HELZ2, HMMR, HOXD11, HOXD13, HSPA6, IER5, KIF2C, KIFC1, KNSTRN, KPNA2, MAD2L1, MAFF, MKI67, NDC80, NEK2, NR4A1, NUF2, NUSAP1, PBK, PER1, PLK1, PMAIP1, PRC1, PSRC1, PTTG1, PYY, RACGAP1, RASD1, RBM24, RBM38, RHOB, RRAD, RRM2, SACK1D, SGO2, SIK1, SLC25A25, SLC28A2, SMC2, SMC4, SPAG5, SPC25, TACC3, TAGLN, TOP2A, TPX2, TRIB1, TTK, UBE2C, UBE2T, ZC3H12A, ZFAND2A, ZNF165, ZWINT

Column: 13287_2025_4872_MOESM2_ESM.xlsx-S3_Cluster_Markers-Unnamed_5
Genes (77): ACOT2, ANXA1, ANXA3, ARHGDIG, ASNS, BACC1, BCKDHA, BRINP3, BUD13, C4A, CBX8, CD1D, CEACAM6, COPG2, CRYBB2, CWH43, CXCL14, DDTL, DEFA5, DMRTA1, DNAJC12, DPP4, EPHA1, FFAR4, FYN, GATM, GCG, GGT1, GJB5, GPM6A, HOXB13, IL1RN, KCNJ3, KDELR3, LZTFL1, MCCC1, ME1, METTL18, MRPS24, MUC2, OTC, PAM16, PHGDH, PI3, PITX1, PITX2, POPDC3, PRSS22, PSAT1, RAB3A, RAVER1, REG4, RNASE4, RNFT1, RPL10L, SDR16C5, SELENOP, SERPINB5, SLC25A37, SLC39A2, SLC3A1, SLITRK4, SLX1A, SNX15, SOSTDC1, SPINK4, SPINK5, SULT1A3, TFF1, TIMP1, TMEM185B, TOP1MT, ZNF17, ZNF302, ZNF485, ZNF823, ZSCAN16

Column: 13287_2025_4872_MOESM2_ESM.xlsx-S3_Cluster_Markers-Unnamed_6
Genes (50): ADAMDEC1, ATF3, B3GNT7, BTG2, C5, CCDC14, CDCA7, CENPM, DNAJB1, EGR1, EGR2, EPHA2, FN1, FOSB, GDF15, GINS2, GOLGA8A, GPR82, HBEGF, HNRNPH1, HNRNPU, HSPA1A, HSPA1B, JCHAIN, JUND, KLF6, KRT81, LPIN3, MAD2L1, MAFF, MCL1, MCM7, MDM4, NR4A1, PBK, PER2, PMAIP1, PPP1R15A, RHOB, RMI2, RRM2, SBF2, SIK1, SLC12A2, SOX4, TK1, TNRC6B, TYMS, ZNF367, ZWINT

Column: 13287_2025_4872_MOESM2_ESM.xlsx-S3_Cluster_Markers-Unnamed_7
Genes (36): ADA2, B3GNT7, BCL9, BRI3, BROX, C6, CAMK2N1, CD2AP, CDC42EP5, CDC42SE2, CDKL2, CFTR, CHP1, CPNE3, CPSF6, CTTN, CTTNBP2, DYNC1LI2, GOLIM4, GPR85, HOXB13, HOXD11, MARCKS, MED28, MPDU1, MRPS2, MT1A, PFDN1, PRMT2, SPINK5, ST6GALNAC6, STAU1, TATDN1, TIPRL, TM9SF3, TSPYL1

Column: 13287_2025_4872_MOESM2_ESM.xlsx-S3_Cluster_Markers-Unnamed_8
Genes (71): ABHD17A, ALYREF, ARCN1, BST2, C3orf70, C7, C9orf40, CCL20, CCL28, CCND1, CD2AP, CHGA, CLDN8, CRIP1, CXCL1, CXCL3, DEFA5, DEFA6, DMBT1, DUOXA2, DUS1L, ENDOG, HLA-DMA, HLA-DPA1, HLA-DPB1, HLA-DQB1, HLA-DRB5, HOXB13, IL18, ITLN1, ITPKA, LSM12, LYZ, LZIC, MBD2, MGAT4B, MLPH, MMP12, MTPN, MXD4, NOSTRIN, NPTN, NT5E, PLA2G10, PMM2, POF1B, PRKACB, RAMP1, RASL11A, RCOR1, REG1B, REG3A, RRAS, RRP36, S100A9, SAA1, SLC35D2, SMAD1, SPINK4, SPINK5, ST6GALNAC2, SULT1B1, TAF10, TDRD1, TIMP1, UBD, UBE2M, UQCC5, URI1, WASHC2C, ZFPM1

Column: 13287_2025_4872_MOESM2_ESM.xlsx-S3_Cluster_Markers-Unnamed_9
Genes (89): ACSM3, ALG3, APMAP, ARMC10, ASF1B, AUNIP, CCDC47, CCNE2, CDC45, CDC6, CDC7, CENPM, CEP72, CHAF1B, CNDP2, COQ8A, CTSC, CWH43, DDC, DDIAS, DHRS4, DNAJC4, DNAJC9, DONSON, ECSIT, EIF5AL1, EME1, EPHX1, EXO1, FANCG, FEN1, GINS2, GSS, GSTA1, HDHD5, HEBP1, HM13, HROB, HSD17B8, IFITM1, IFT57, IL17RB, LGR6, LPCAT3, LTA4H, MACROD1, MCM2, MCM5, MCM7, MESP1, MRPL43, MRPS28, MRPS9, MYC, NCBP2AS2, NME1-NME2, NUCB1, ORC1, PAK6, PCLAF, PKMYT1, PLA2G12A, PLEKHG4, POLA2, PPP1R16A, PSMC3IP, QDPR, RAB38, RAD51, RAD54B, RAD54L, RFC2, RFC4, RFXAP, RMI2, SLC25A4, SLC39A5, SLC43A3, SLC44A3, SNX2, STEAP1, TEDC2, TK1, TMC4, TRAP1, UGT2A3, URAD, VMA22, ZNF202

Column: 13287_2025_4872_MOESM2_ESM.xlsx-S3_Cluster_Markers-Unnamed_10
Genes (38): ADGRL1, AKAP19, ANGPT2, APOL3, ARSG, BST2, C12orf57, C9, CEP126, CIITA, CLCN5, CPS1, HLA-DMB, HLA-DOB, HLA-DPA1, HLA-DPB1, HLA-DQA2, HLA-DRB5, HOXA4, LZTS3, MAN2A2, MEX3D, MOSMO, NPIPB15, PGGHG, PLEKHF1, SENP1, SI, SIK3, SLC26A2, SLC51B, SNX22, SNX29, SYDE2, TBC1D8, YJEFN3, ZFP3, ZNF573

Column: 13287_2025_4872_MOESM2_ESM.xlsx-S3_Cluster_Markers-Unnamed_11
Genes (76): AGAP6, ANXA1, APOL1, ASS1, C12orf57, C4BPB, CCDC144A, CD55, CDA, CDKN1C, CEACAM6, CHRNA7, CTSE, CXCL1, CXCL3, DMGDH, DUOX2, DUOXA2, EMP1, ERO1A, FHL2, GCNT3, GPRC5A, H3C1, H3C10, H4C16, HLA-DMA, HLA-DPA1, HLA-DPB1, HLA-DQB1, HLA-DRB5, HOMER1, IFI6, IL10RA, ISG15, ISG20, KLK10, KNTC1, LASP1NB, LRP4, LYZ, MAF, MAFB, MMP7, MUC1, MUC2, NBEA, NPIPB4, PI3, PIK3R3, PLAAT3, PLAAT4, PLAUR, POU3F1, PRRT2, PYGM, QSOX1, REG4, SAA1, SAA2, SERPINA1, SERPINB5, SLC16A3, SLC40A1, SLC6A14, SOX6, STOM, TCP11L2, TFF1, TIMP1, TM4SF1, TM4SF20, TNIP3, TRIM66, UBXN6, UGT1A10

Column: 13287_2025_4872_MOESM2_ESM.xlsx-S3_Cluster_Markers-Unnamed_12
Genes (93): ABCB1, ADAMTS14, ADCY5, APOBEC3B, ASF1B, BEST4, C4BPA, CA4, CA7, CCDC34, CCL23, CDC45, CDC6, CDHR2, CDK1, CDK2, CDK4, CDT1, CEACAM3, CENPK, CENPM, CENPU, CENPW, CLCA4, CPA2, CTSE, DNAJC9, DSN1, DTYMK, DYNC2I2, FABP3, FABP4, FEN1, FGF13, GINS2, GUCA2B, HEPACAM2, HID1, IL3RA, KCNIP4, LCN15, LIG1, LMNB1, LRRC32, LYPD8, MAB21L4, MAD2L1, MCM3, MCM5, MCM7, MEIS1, MSLN, MYOM1, NAP1L1, NEURL1, NUDT1, OTOP2, OTOP3, PBK, PCSK1N, PDLIM4, PRKG2, RAD51, RBP4, REN, RFC2, RFC3, RFC4, RFC5, RHCG, RMI2, RNASEH2A, RNASEH2B, RRM1, RRM2, SCRN1, SHMT1, SLBP, SLC12A6, SMC2, SMC4, SNRNP25, SPC25, SPIB, SULT1E1, TK1, TUBG1, TYMS, UBE2T, UNC5C, UNG, VWC2, ZWINT

Column: 13287_2025_4872_MOESM2_ESM.xlsx-S3_Cluster_Markers-Unnamed_13
Genes (96): ABCG2, AHNAK2, AKAP19, APPL2, AQP7, AQP8, BEAN1, C11orf86, C1orf115, C1orf167, CA4, CCL18, CD300E, CDA, CDKN1A, CDKN2B, CEACAM1, CEACAM7, CHI3L2, CLCA4, CLDN23, CSF2RB, CXCL13, CXCL6, DEFB1, DEFB4A, DEFB4B, DHRS9, DUOX2, EMP1, ENKUR, ETNK1, FAM25A, FDCSP, GCNT3, GUCA2B, H1-2, HHLA2, HPGD, HSD17B2, IGF2BP3, IGSF6, INHBA, IRAK2, ISG15, KLK10, KLK6, KLK7, KLK8, KRT16, KRT6A, LY6D, LYNX1, LYPD8, MDFI, MGLL, MMP7, MMP9, MS4A12, MTCL1, MXRA5, NDP, NDRG1, NHERF1, NIBAN1, NLN, OAS1, PDLIM2, PLAAT2, PPP1R14A, PRAP1, PRSS23, RHOF, S100A8, SAA1, SAA2, SAA4, SCEL, SELENOP, SERPINB3, SERPINB4, SERPINB7, SFTA2, SLAMF8, SLC51A, SLC51B, SLC6A14, SLC9B2, SMPDL3A, SPIRE1, SULT1A2, SUPT20H, TCN1, TMEM37, TMIGD1, TRIM31

Column: 13287_2025_4872_MOESM2_ESM.xlsx-S3_Cluster_Markers-Unnamed_14
Genes (94): AKAP19, ANKRD40CL, ANPEP, AXDND1, BCL2L15, C1orf210, CASP7, CCDC74A, CDHR5, CDKN2B, CEACAM7, DEFB1, DHRS9, E2F7, ERCC6L, ESCO2, ETNK1, GCNT3, GDPD3, GPT, H1-2, H1-3, H1-4, H1-5, H2AC11, H2AC12, H2AC13, H2AC14, H2AC15, H2AC16, H2AC17, H2AC20, H2AC21, H2AC4, H2BC13, H2BC14, H2BC17, H2BC18, H2BC3, H2BC9, H3C1, H3C10, H3C11, H3C12, H3C2, H3C3, H3C4, H3C7, H3C8, H4C1, H4C14, H4C4, H4C5, H4C8, HPGD, HRCT1, HSD17B2, KIF15, KNL1, LCP1, LDHD, LPCAT4, MAPK3, MGLL, MS4A12, MS4A8, MYBL2, NAT2, NDUFS1, NHERF1, NR1H4, NRGN, OAS1, PAPSS2, PARD6A, PPARG, PRAP1, PRR15, RBL1, RSU1, SGK2, SLC26A2, SLC51A, SLC51B, SPPL2A, SULT1A1, SULT1A2, SUPT20H, THOP1, TMEM171, TMT1B, TP53I3, TSPAN7, URAD

Column: 13287_2025_4872_MOESM2_ESM.xlsx-S3_Cluster_Markers-Unnamed_15
Genes (47): ADCY5, BEST4, CA4, CA7, CCNYL1, CDHR2, CDK18, CEACAM1, CEACAM3, CEACAM6, CNTFR, CTSE, GPRC5C, GSN, GUCA2B, HEPACAM2, HES4, HID1, HRCT1, HSD17B2, LGALS9C, LYPD8, MAB21L4, MDK, MEIS1, MEP1A, METTL21A, MSLN, MT1H, MYO15B, MYOM1, NBPF10, NEURL1, OTOP2, OTOP3, PCSK1N, PLAC8, PROX1, RHOV, SAMD9L, SAMHD1, SCIN, SLC20A1, SLC2A5, SPIB, ST3GAL4, UNC5C

Column: 13287_2025_4872_MOESM2_ESM.xlsx-S3_Cluster_Markers-Unnamed_16
Genes (47): APOBEC3C, ATP8B1, B3GNT7, BCL2L15, BRI3, CAMK2N1, CAPZA1, CCL28, CDC42EP5, CHP1, CLDN8, CSTA, CTSZ, CTTN, DEFB1, DSC2, EHF, FABP2, FAM3C, FSIP1, GLDN, GOLIM4, HEBP2, HGD, HOXB13, IQGAP2, KRAS, LRRC19, MARCKS, MT1H, PADI2, PLA2G10, PLEKHB2, PPP1CB, PUS7L, RAB11FIP1, RILP, SCGB2A1, SKIC3, SLC26A2, SPINK5, ST6GALNAC6, SULT1B1, TAF13, TSPAN6, TSPYL1, UBL3

Column: 13287_2025_4872_MOESM2_ESM.xlsx-S3_Cluster_Markers-Unnamed_17
Genes (34): ANKRD28, C1S, CD27, CD79A, COL1A2, CPS1, CYSLTR1, DCN, DUSP5, EGR3, FBLN1, FOSB, HLA-DPB1, HSPA1B, HSPA6, IGLL1, JCHAIN, JUND, LGALS1, LUM, LY96, LYZ, MZB1, NR4A1, ODAPH, POSTN, PRDM1, RGS1, SELENOM, SRGN, SYNGR1, TNFRSF17, VCAM1, VIM

Column: 13287_2025_4872_MOESM2_ESM.xlsx-S3_Cluster_Markers-Unnamed_18
Genes (41): AADAC, AJUBA, ALDOB, ANXA1, ANXA10, AQP5, AREG, ARHGDIG, BBS9, C11orf86, C1orf167, C4BPB, CALB2, CCN5, CDH3, CIDEC, CNN2, DUSP4, FOSL1, GJB4, HMCN2, IL1B, KRT17, KRT7, LETM2, MDFI, MMP1, MSX1, MYRFL, NPSR1, PMP22, PRSS22, RHOF, SERPINB3, SERPINB7, SLC35C1, TFAP2A, TM4SF1, TNFRSF21, TRIM54, TRIM7

Column: 13287_2025_4872_MOESM2_ESM.xlsx-S3_Cluster_Markers-Unnamed_19
Genes (48): ABI3, ACAP1, ANXA6, ARHGDIB, CD2, CD247, CD27, CD37, CD38, CD3D, CD3E, CD48, CD52, CD53, CD69, CD7, CORO1A, CXCR4, CYTIP, DOK2, EVL, GMFG, GPR183, GYPC, HCLS1, HCST, ITM2A, LAPTM5, LCK, LCP1, LIMD2, LSP1, LTB, NCOR2, PPP1R18, PTPRC, PTPRCAP, RAC2, RGS1, RHOH, SH2D1A, SIT1, SRGN, SUSD3, TBC1D10C, TRAF3IP3, VIM, WIPF1
